Paper: PMC10899102
Gene lists read by software from the paper's tables and supplementary files (Rummagene). Names were converted to human gene symbols, whatever the organism studied; row order is not kept.

Column: 41390_2023_Article_2909.nxml-Table_2-Unnamed_0
Genes (29): STAMBP, CCL4, TNFSF10, CXCL6, IL15RA, TNFSF12, TNFSF14, CD5, CD244, VEGFA, CD40, TGFA, CXCL8, S100A12, FGF21, AXIN1, CCL3, CXCL9, CD6, OSM, CDCP1, CCL25, CXCL10, FGF23, IL6, TNFRSF11B, CCL23, HGF, CCL11

Column: 41390_2023_2909_MOESM2_ESM.pdf-0-Unnamed_0; 41390_2023_2909_MOESM3_ESM.pdf-0-Unnamed_0
Genes (50): CDCP1, MMP1, TGFA, TNFSF12, DNER, ADA, CXCL8, STAMBP, CASP8, CD6, IL6, LIFR, TNFRSF11B, FGF23, CCL4, CCL25, FGF19, SIRT2, CX3CL1, CXCL11, CCL19, CCL11, LTA, CCL3, FGF21, AXIN1, IL10RB, OSM, IL15RA, HGF, CCL23, CD5, MMP10, CXCL9, TNFSF10, TNFSF11, CD244, CCL20, IL18R1, CXCL6, CXCL10, CST5, CSF1, TNFSF14, VEGFA, IL10, CXCL5, IL12B, S100A12, CD40
